Gene lists read by software from the paper's tables and supplementary files (Rummagene). Names were converted to human gene symbols, whatever the organism studied; row order is not kept.

Genes (6): ATP5PF, F2, F3, F5, F7, F8
Column: ieaf054.nxml-Table_1-Generation; ieaf054.nxml-Table_3-Generation; ieaf054.nxml-Table_4-Generation; ieaf054.nxml-Table_6-Generation

Paper: PMC12082456
